Paper: PMC10320870
Source: Rummagene, which extracts columns of genes from supplementary tables. Genes are given as human symbols even where the study used another organism, and not in the table's order.

Column: 13059_2023_2991_MOESM3_ESM.xlsx-Annotation-Input_ID; 13059_2023_2991_MOESM3_ESM.xlsx-Annotation-Gene_Symbol
Caption: barrier function in CD, we used BioGRID [22] (Additional file 2: Data S1) (https://thebiogrid.org/) [2**3**]  Additional file 3: Data S2 Enrichment of PCDH20 interactors using Metascape
Genes (47): AGAP1, ATF6, ATF6B, ATP1B3, B3GNT2, B4GALNT1, CBX6, CC2D1B, CCDC51, CELSR2, CELSR3, CHD8, CLSTN1, CMA1, DCDC2B, EIF2AK3, GINM1, GTF2F1, ITGA6, ITGA7, KDELR3, KIAA0319L, LAG3, LTBP1, MAP3K7, MAP7, MGAT4C, NMU, PCDH17, PCDH7, POM121, POP4, PTPRD, RPL23, RYK, SIRT6, SLX9, SUPT7L, TAB1, TAB2, TAF5L, TAF9B, TMEM132A, TMEM214, TRAPPC2, ZNF518A, ZNHIT6
